Paper: PMC7889602
Gene lists read by software from the paper's tables and supplementary files (Rummagene). Names were converted to human gene symbols, whatever the organism studied; row order is not kept.

Column: Table_1.docx-0-Markers; Table_1.docx-0-Markers_1
Caption: x103/µl at T2, which was predominantly caused by a decrease in lymphocyte counts ( **Supplementary Table 1**)  Click here for additional data file
Genes (15): LAG3 PDCD1 CXCR4 CD28 BTLA CXCR3 HAVCR2 CCR4 TNFRSF4 TNFRSF9 CCR5 CD40LG CCR1 ICOS ENTPD1
